Paper: PMC6938823
Source: Rummagene, which extracts columns of genes from supplementary tables. Genes are given as human symbols even where the study used another organism, and not in the table's order.

Column: main.nxml--Regulator
Caption: A summary of epigenetic modifications and chromatin remodeling involved in cardiomyopathy is listed in **Table 1**  Summary of Chromatin Regulator in CardiomyopathyCREB-binding protein (P300)HDAC2HDAC3HDAC4HDAC5 and 9DOT1LJMJD2APTIPG9a/EHMT2SWARCA4 (BRG1)CTCF
Genes (7): CTCF, HDAC3, KDM4A, HDAC4, PAXIP1, HDAC2, DOT1L
